Paper: PMC7590614 (part 1 of 2)
Source: Rummagene, which extracts columns of genes from supplementary tables. Genes are given as human symbols even where the study used another organism, and not in the table's order.

Column: 13072_2020_368_MOESM3_ESM.xlsx-Promoters_12hrs-Nearest_Ensembl; 13072_2020_368_MOESM3_ESM.xlsx-Promoters_12hrs-Gene_name
Caption: (intragenic, enhancer, promoter and intergenic) as described in the Methods, and portrayed in Fig. **3**  Additional file 3. Annotation of all significant peaks. Annotation of all the significant peaks, with tabs separating genomic features and fold-change regulation
Genes (9): DCAKD, EDEM1, MTMR12, PEX2, PJA2, PSKH1, RPL27A, SDCCAG8, SETDB1

Column: 13072_2020_368_MOESM3_ESM.xlsx-Promoters_24hrs-Nearest_Ensembl; 13072_2020_368_MOESM3_ESM.xlsx-Promoters_24hrs-Gene_name
Genes (19): ACO1, ARSA, ATP7A, CCNF, CDC20, CSMD3, DGKB, GPR157, HAPSTR1, IQUB, OSTC, PCBP3, RALY, RBFA, RPL27A, SLC25A13, TMEM268, WAPL, ZNF233

Column: 13072_2020_368_MOESM3_ESM.xlsx-Promoters_48hrs-Nearest_Ensembl
Genes (232): ABHD2, ACLY, ACSS2, ADA2, AFG3L2, AGFG2, ALAD, ALDH6A1, ANKRD42, ANO10, AP1AR, APLP1, ARID3B, ARRDC1, ARRDC4, ATF3, ATG10, ATOSB, ATP7A, AXIN1, B3GAT3, B4GALT1, BAG1, BARD1, BLOC1S3, BMAL1, BRD3OS, BRPF1, BSDC1, C11orf68, C17orf67, C1GALT1, C21orf58, C9orf78, CALU, CAMTA1, CARD19, CASC3, CCN1, CCR10, CDC25C, CDV3, CENPA, CENPF, CENPX, CIB1, CLIC4, CNNM2, CNOT3, COL7A1, CREB3L2, CRELD2, CSMD3, CYTH2, DDX5, DERL2, DESI2, DGKB, DHX8, DNAJB1, DNAJB5, DNAJC21, DNPEP, DOP1B, DRC10, DRC3, DUSP10, EDEM1, EIF2AK3, ELL, EMC9, EVI5L, FARP2, FBXO11, FBXO24, FDXR, FHIP1B, FNBP4, FZD5, GALE, GBF1, GCDH, GCSH, GOLGB1, GPR108, GPR157, H2AC8, HDGFL2, HINT2, HMGCS1, HNRNPA3, HNRNPL, HNRNPUL1, HOXC10, HSPA1B, HYCC1, ICE1, ILF2, IQSEC1, IRS2, ISOC2, JUP, KDM4B, KIF1B, KLF7, KYAT3, LEPROT, LLGL2, MAGI3, MAP2K3, MARF1, MFN2, MICALL2, MRPL41, MTFR1, MTMR12, NADK2, NGLY1, NOL6, NPHP4, NRARP, NTAQ1, NUSAP1, OGG1, ORMDL2, OSBP, OSBPL2, OSTC, PC, PCBP3, PCF11, PCLAF, PDP1, PER3, PFKFB2, PHTF2, PITRM1, PKNOX1, PLD6, PMS2, PNPLA8, POLR1E, PPM1B, PRMT1, PRPF40B, PTBP1, PYCR3, QRICH1, QSOX2, RAB11B, RAB11FIP4, RAB40B, RBFA, RBFOX2, RBM48, REEP6, RELL1, RHEB, RIMOC1, RNF213, RPL27A, RPUSD3, RRBP1, RTL6, RTN4, RUMY1, SAMD4B, SDE2, SEC14L5, SETD2, SF1, SH2B3, SH3GLB2, SLAIN2, SLC25A28, SLC2A8, SLC4A7, SNX16, SOAT1, SP1, SP2, SPAG9, SPRYD3, SREBF2, SSX2IP, ST6GALNAC4, STAT2, STIP1, STN1, STX6, SURF4, SUSD6, TARBP2, TARS1, TBL2, TCF25, TEF, TGFBR1, TK1, TLE4, TMBIM6, TMEM141, TMEM179B, TMEM222, TMEM268, TOMM40, TOP2A, TRIB1, TTC23L, TUBB4B, TUT7, TYW1B, UVSSA, VIT, VKORC1L1, VMAC, XRCC6, YIF1A, ZBTB18, ZBTB20, ZBTB5, ZCCHC17, ZFTRAF1, ZHX1, ZMYND19, ZNF143, ZNF233, ZNF584, ZNF7, ZNF768, ZNRF3, ZSWIM4

Column: 13072_2020_368_MOESM3_ESM.xlsx-Promoters_48hrs-Gene_name
Genes (233): ABHD2, ACLY, ACSS2, ADA2, AFG3L2, AGFG2, ALAD, ALDH6A1, ANKRD42, ANO10, AP1AR, APLP1, ARID3B, ARRDC1, ARRDC4, ATF3, ATG10, ATOSB, ATP7A, AXIN1, B3GAT3, B4GALT1, BAG1, BARD1, BLOC1S3, BMAL1, BRD3OS, BRPF1, BSDC1, C11orf68, C17orf67, C1GALT1, C21orf58, C9orf78, CALU, CAMTA1, CARD19, CASC3, CCN1, CCR10, CDC25C, CDV3, CENPA, CENPF, CENPX, CIB1, CLIC4, CNNM2, CNOT3, COL7A1, CREB3L2, CRELD2, CSMD3, CYTH2, DDX5, DERL2, DESI2, DGKB, DHX8, DNAJB1, DNAJB5, DNAJC21, DNPEP, DOP1B, DRC10, DRC3, DUSP10, EDEM1, EIF2AK3, ELL, EMC9, EVI5L, FARP2, FBXO11, FBXO24, FDXR, FHIP1B, FNBP4, FOXO6, FZD5, GALE, GBF1, GCDH, GCSH, GOLGB1, GPR108, GPR157, H2AC8, HDGFL2, HINT2, HMGCS1, HNRNPA3, HNRNPL, HNRNPUL1, HOXC10, HSPA1B, HYCC1, ICE1, ILF2, IQSEC1, IRS2, ISOC2, JUP, KDM4B, KIF1B, KLF7, KYAT3, LEPROT, LLGL2, MAGI3, MAP2K3, MARF1, MFN2, MICALL2, MRPL41, MTFR1, MTMR12, NADK2, NGLY1, NOL6, NPHP4, NRARP, NTAQ1, NUSAP1, OGG1, ORMDL2, OSBP, OSBPL2, OSTC, PC, PCBP3, PCF11, PCLAF, PDP1, PER3, PFKFB2, PHTF2, PITRM1, PKNOX1, PLD6, PMS2, PNPLA8, POLR1E, PPM1B, PRMT1, PRPF40B, PTBP1, PYCR3, QRICH1, QSOX2, RAB11B, RAB11FIP4, RAB40B, RBFA, RBFOX2, RBM48, REEP6, RELL1, RHEB, RIMOC1, RNF213, RPL27A, RPUSD3, RRBP1, RTL6, RTN4, RUMY1, SAMD4B, SDE2, SEC14L5, SETD2, SF1, SH2B3, SH3GLB2, SLAIN2, SLC25A28, SLC2A8, SLC4A7, SNX16, SOAT1, SP1, SP2, SPAG9, SPRYD3, SREBF2, SSX2IP, ST6GALNAC4, STAT2, STIP1, STN1, STX6, SURF4, SUSD6, TARBP2, TARS1, TBL2, TCF25, TEF, TGFBR1, TK1, TLE4, TMBIM6, TMEM141, TMEM179B, TMEM222, TMEM268, TOMM40, TOP2A, TRIB1, TTC23L, TUBB4B, TUT7, TYW1B, UVSSA, VIT, VKORC1L1, VMAC, XRCC6, YIF1A, ZBTB18, ZBTB20, ZBTB5, ZCCHC17, ZFTRAF1, ZHX1, ZMYND19, ZNF143, ZNF233, ZNF584, ZNF7, ZNF768, ZNRF3, ZSWIM4

Column: 13072_2020_368_MOESM3_ESM.xlsx-Intragenic_1hr-Nearest_Ensembl
Genes (307): ABAT, ABCD2, ABHD15, ACER1, ACSM6, ACVR1, ADAMTS9, ADGRB3, ADGRF4, ADGRL3, ADIG, AFAP1L2, AGTPBP1, AHSG, AIFM1, AK7, AKT3, ALCAM, AMOT, ANGPT1, ANKFN1, ANKRD36C, ANKS1B, AP4E1, APBB2, APOA1, ARHGAP15, ARHGAP18, ARHGEF28, ARMC2, ARSB, ASPHD2, ASZ1, ATAD2B, ATG12, ATP8A1, ATP8B4, BCAP29, BCL2L14, BICDL1, BMP5, BMP6, BMPR1B, BNC2, BRF1, BTBD10, BTBD9, C2CD5, C8A, C8B, C8orf88, CABCOCO1, CACNA2D1, CAMTA1, CCDC69, CD302, CD44, CDC40, CDCA7L, CDH18, CDK1, CEACAM8, CEBPD, CECR2, CENPE, CEP44, CEP57L1, CEP63, CFAP161, CKMT2, CLDN10, CLNS1A, CMTM4, CMYA5, CNTN5, COA6, COL4A6, CRACDL, CRYGD, CSRNP3, CSTA, CTCF, CTH, CUL9, DACH2, DCAF13, DCC, DCLK3, DDAH1, DENND1A, DOCK9, DSEL, EBF2, EBNA1BP2, ECPAS, EFCAB6, EFNB2, EGFR, EIF4G3, EOGT, EPS15, ERMP1, EXO1, FBXO9, FCHO2, FECH, FHOD3, FOXN3, FOXP1, FSBP, GALNT14, GALNT17, GBE1, GCA, GDNF, GLYATL1, GOLGA3, GPR158, GRIK4, GRIP2, GUCY1B1, HAO2, HAPLN1, HDAC2, HDAC9, HECW2, HELB, HMBOX1, HNF1A, HNRNPUL1, HS3ST1, IFNAR1, IFT56, INKA2, INO80D, INPP1, IPO5, IQSEC1, ITGBL1, KAZN, KCNMB2, KCNMB4, KCTD3, KIAA0825, KIF16B, KREMEN1, LAMA2, LGALS8, LGR5, LGR6, LIPI, LMO7, LRBA, LRCH1, LRP1B, LRRC3B, LRRC7, LRTM1, LUZP2, LY86, MAB21L2, MAGEA11, MALRD1, MAMDC2, MAP3K4, MAP7, MAPKAP1, MCTP1, MFHAS1, MFSD2B, MKRN2, MLIP, MMS22L, MRAP, MSRB3, MTFMT, MTUS2, MYO15B, NANS, NARS2, NCOA7, NDST4, NFATC1, NIPBL, NNMT, NOVA1, NR3C2, NRK, NSMAF, NSMCE3, NXPE1, OCA2, OR2K2, OVCH1, PAG1, PAQR5, PARP4, PCCA, PCCB, PCDH17, PCSK6, PDCD5, PELI2, PHF2, PHF3, PIGV, PKN2, PLAC1, PLEKHA1, PLEKHA5, PMFBP1, POLQ, PPARG, PRKG1, PSG2, PTPN14, PTPRO, PUDP, RAD17, RASGRF2, RBPJ, RIN2, ROBO1, RORA, RPS13, RTCB, RTRAF, RTTN, RUNX2, SAMD3, SBF2, SEMA6D, SERPINC1, SH2B2, SH3KBP1, SHISA2, SHQ1, SIN3A, SIPA1L3, SLA2, SLC25A26, SLC25A52, SLC5A4, SLCO1A2, SMAD6, SMC6, SMG7, SMYD3, SOCS7, SORBS1, SRSF7, SSX2IP, STAT1, STON2, SUCLG1, SULT1C2, SVOP, SVOPL, SYNE2, SYTL2, TAFA1, TAOK1, TBC1D16, TBC1D5, TBL1X, TEAD1, TEX13A, TFCP2L1, THADA, TKTL1, TLX3, TMEM177, TMEM260, TNIP3, TNKS, TRAPPC9, TRIM32, TRIP12, TRPS1, TTC29, TTLL4, TXLNB, U2SURP, UBL3, UPRT, VAMP7, VCAN, VGLL2, VWA8, VWC2L, WDFY2, WDR26, WDR27, WFDC10A, WIPF2, XYLT1, YAP1, ZBTB25, ZDHHC20, ZNF43, ZNF461, ZNF492, ZNF677, ZNF687, ZNF735, ZNF746, ZNF800

Column: 13072_2020_368_MOESM3_ESM.xlsx-Intragenic_1hr-Gene_name
Genes (305): ABAT, ABCD2, ABHD15, ACER1, ACSM6, ACVR1, ADAMTS9, ADGRB3, ADGRF4, ADGRL3, ADIG, AFAP1L2, AGTPBP1, AHSG, AIFM1, AK7, AKT3, ALCAM, AMOT, ANGPT1, ANKFN1, ANKRD36C, ANKS1B, AP4E1, APBB2, APOA1, ARHGAP15, ARHGAP18, ARHGEF28, ARMC2, ARSB, ASPHD2, ASZ1, ATAD2B, ATG12, ATP8A1, ATP8B4, BCAP29, BCL2L14, BICDL1, BMP5, BMP6, BMPR1B, BNC2, BRF1, BTBD10, BTBD9, C2CD5, C8A, C8B, C8orf88, CABCOCO1, CACNA2D1, CAMTA1, CCDC69, CD302, CD44, CDC40, CDCA7L, CDH18, CDK1, CEACAM8, CEBPD, CECR2, CENPE, CEP44, CEP57L1, CEP63, CFAP161, CKMT2, CLDN10, CLNS1A, CMTM4, CMYA5, CNTN5, COA6, COL4A6, CRACDL, CRYGD, CSRNP3, CSTA, CTCF, CTH, CUL9, DACH2, DCAF13, DCC, DCLK3, DDAH1, DENND1A, DOCK9, DSEL, EBF2, ECPAS, EFCAB6, EFNB2, EGFR, EIF4G3, EOGT, EPS15, ERMP1, EXO1, FBXO9, FCHO2, FECH, FHOD3, FOXN3, FOXP1, FSBP, GALNT14, GALNT17, GBE1, GCA, GDNF, GLYATL1, GOLGA3, GPR158, GRIK4, GRIP2, GUCY1B1, HAO2, HAPLN1, HDAC2, HDAC9, HECW2, HELB, HMBOX1, HNF1A, HNRNPUL1, HS3ST1, IFNAR1, IFT56, INKA2, INO80D, INPP1, IPO5, IQSEC1, ITGBL1, KAZN, KCNMB2, KCNMB4, KCTD3, KIAA0825, KIF16B, KREMEN1, LAMA2, LGALS8, LGR5, LGR6, LIPI, LMO7, LRBA, LRCH1, LRP1B, LRRC3B, LRRC7, LRTM1, LUZP2, LY86, MAB21L2, MAGEA11, MALRD1, MAMDC2, MAP3K4, MAP7, MAPKAP1, MCTP1, MFHAS1, MFSD2B, MKRN2, MLIP, MMS22L, MRAP, MSRB3, MTFMT, MTUS2, MYO15B, NANS, NARS2, NCOA7, NDST4, NFATC1, NIPBL, NNMT, NOVA1, NR3C2, NRK, NSMAF, NSMCE3, NXPE1, OCA2, OR2K2, OVCH1, PAG1, PAQR5, PARP4, PCCA, PCCB, PCDH17, PCSK6, PDCD5, PELI2, PHF2, PHF3, PIGV, PKN2, PLAC1, PLEKHA1, PLEKHA5, PMFBP1, POLQ, PPARG, PRKG1, PSG2, PTPN14, PTPRO, PUDP, RAD17, RASGRF2, RBPJ, RIN2, ROBO1, RORA, RPS13, RTCB, RTRAF, RTTN, RUNX2, SAMD3, SBF2, SEMA6D, SERPINC1, SH2B2, SH3KBP1, SHISA2, SHQ1, SIN3A, SIPA1L3, SLA2, SLC25A26, SLC25A52, SLC5A4, SLCO1A2, SMAD6, SMC6, SMG7, SMYD3, SOCS7, SORBS1, SRSF7, SSX2IP, STAT1, STON2, SUCLG1, SULT1C2, SVOP, SVOPL, SYNE2, SYTL2, TAFA1, TAOK1, TBC1D16, TBC1D5, TBL1X, TEAD1, TEX13A, TFCP2L1, THADA, TKTL1, TLX3, TMEM177, TMEM260, TNIP3, TNKS, TRAPPC9, TRIM32, TRIP12, TRPS1, TTC29, TTLL4, TXLNB, U2SURP, UBL3, UPRT, VAMP7, VCAN, VGLL2, VWC2L, WDFY2, WDR26, WDR27, WFDC10A, WIPF2, XYLT1, YAP1, ZBTB25, ZDHHC20, ZNF43, ZNF461, ZNF492, ZNF677, ZNF687, ZNF735, ZNF746, ZNF800

Column: 13072_2020_368_MOESM3_ESM.xlsx-Intragenic_12hrs-Nearest_Ensembl
Genes (101): ACVR1, ADAMTS9, ADGRB3, ADGRL3, AFG1L, AGTPBP1, ANKFN1, AP4E1, APBB2, ARHGEF28, BLK, C2CD5, C8A, C8orf88, CABCOCO1, CAMTA1, CD44, CEACAM8, CEBPD, CFAP161, CLDN10, CMYA5, COL4A6, CRYGD, CSRNP3, CTH, DCUN1D5, DENND1A, EBF2, EFCAB6, ERMP1, FBXO46, FBXW8, FECH, FGL1, GALNT14, GALNT17, GPR158, HAO2, HAPLN1, HDAC2, HNRNPUL1, KIAA0825, LAMA2, LGR5, LGR6, LIPI, LRCH1, LRTM1, LUZP2, MAGEA11, MAP3K4, MAPKAP1, MFHAS1, MSRB3, NCOA7, NDST4, NFATC1, NSMAF, NSMCE3, ORC2, PAQR5, PCSK6, PKHD1, PLEKHA5, PRKACB, PRKG1, RAD17, RBPJ, RTCB, RTTN, SAMD3, SERPINC1, SH2B2, SHQ1, SIPA1L3, SLC5A4, SLCO1A2, SORBS1, SRSF7, SSX2IP, SUCLG1, SULT1C2, SVOP, TBL1X, TFCP2L1, TMEM177, TMEM267, TNKS, TXLNB, UBE2V1, VWA8, WDFY2, YAP1, ZBTB25, ZDHHC20, ZFAT, ZNF43, ZNF492, ZNF516, ZNF677

Column: 13072_2020_368_MOESM3_ESM.xlsx-Intragenic_12hrs-Gene_name
Genes (100): ACVR1, ADAMTS9, ADGRB3, ADGRL3, AFG1L, AGTPBP1, ANKFN1, AP4E1, APBB2, ARHGEF28, BLK, C2CD5, C8A, C8orf88, CABCOCO1, CAMTA1, CD44, CEACAM8, CEBPD, CFAP161, CLDN10, CMYA5, COL4A6, CRYGD, CSRNP3, CTH, DCUN1D5, DENND1A, EBF2, EFCAB6, ERMP1, FBXO46, FBXW8, FECH, FGL1, GALNT14, GALNT17, GPR158, HAO2, HAPLN1, HDAC2, HNRNPUL1, KIAA0825, LAMA2, LGR5, LGR6, LIPI, LRCH1, LRTM1, LUZP2, MAGEA11, MAP3K4, MAPKAP1, MFHAS1, MSRB3, NCOA7, NDST4, NFATC1, NSMAF, NSMCE3, ORC2, PAQR5, PCSK6, PKHD1, PLEKHA5, PRKACB, PRKG1, RAD17, RBPJ, RTCB, RTTN, SAMD3, SERPINC1, SH2B2, SHQ1, SIPA1L3, SLC5A4, SLCO1A2, SORBS1, SRSF7, SSX2IP, SUCLG1, SULT1C2, SVOP, TBL1X, TFCP2L1, TMEM177, TMEM267, TNKS, TXLNB, UBE2V1, WDFY2, YAP1, ZBTB25, ZDHHC20, ZFAT, ZNF43, ZNF492, ZNF516, ZNF677

Column: 13072_2020_368_MOESM3_ESM.xlsx-Intragenic_24hrs-Nearest_Ensembl
Genes (447): ABCD2, ABHD2, ACBD3, ACIN1, ACSM6, ACVR1C, ADAMTS12, ADAMTS20, ADAMTS9, ADAMTSL3, ADGRB3, ADGRF4, ADIG, ADK, AFG1L, AGBL3, AGBL4, AHSG, AKAP6, AKT3, ALPK1, ANGPTL1, ANGPTL5, ANKFN1, ANKRD60, ANKS3, AP4E1, AP5Z1, APBB1, ARHGAP15, ARHGAP18, ARHGEF26, ARHGEF28, ARHGEF33, ARSB, ASCC3, ASPHD2, ASXL2, ATAD1, ATF7IP, ATG3, ATOH1, ATP8A1, BASP1, BET1, BLZF1, BMP5, BMP6, BMPR1B, BNIP2, BRF1, BTBD10, BTBD9, C16orf46, C2CD4C, C2CD5, C5orf63, C8A, CABCOCO1, CACNA2D1, CADM2, CAMTA1, CCDC178, CCDC192, CCDC69, CCDC88A, CCER1, CCNT2, CCPG1, CCS, CD163L1, CDADC1, CDC40, CDH11, CDH18, CDK1, CDK5RAP1, CDKL5, CEACAM8, CECR2, CENPE, CENPI, CEP120, CEP44, CEP63, CFHR5, CHODL, CKMT2, CLDN10, CLNS1A, CNTN5, COA6, COL25A1, CPB2, CSMD3, CSTA, CTSK, CTTNBP2, CUL9, CWF19L2, CYP26B1, DAP, DCLK3, DCT, DCUN1D5, DENND1A, DIPK2B, DMD, DNAH14, DOCK9, DPP10, DPY19L2, DYNLRB2, DYNLT1, EBF2, ECPAS, EDIL3, EDN2, EFNB2, EGFR, EIF4E1B, ELAVL4, ELOVL4, EPB41, EPHA5, EPHA8, EPHB1, EPS15, ERG, ERVW-1, ETNK1, EXPH5, FAF1, FAM177A1, FAM76B, FBN2, FCHO2, FCRLB, FECH, FERMT2, FEZF2, FGF14, FHIP1A, FHOD3, FLRT2, FLT1, FMNL3, FREM2, FRMD6, FUT8, GABRA1, GALNT14, GCA, GCNT1, GDNF, GFI1, GIMAP5, GKAP1, GLB1L3, GLRA3, GNRH2, GOLGA1, GOLGA3, GOLGA4, GPR52, GRB2, GRIA2, GRIA3, GRID2, GRM3, HAPLN1, HAUS6, HDAC2, HDAC9, HEPH, HHLA1, HIKESHI, HK1, HMGA2, HNF4G, HNRNPDL, HNRNPUL1, HS3ST1, HSD11B1, IKZF2, IL1RAPL2, IL20RB, IL31RA, INPP1, IPO5, IQSEC1, ITGA11, ITGA9, ITGBL1, ITK, JAK2, KCNIP4, KCNMB2, KCTD3, KCTD4, KIAA0040, KIAA0825, KIF16B, KLRC2, KNL1, KRABD5, KREMEN1, LAMA2, LAMP2, LDB2, LEKR1, LGR5, LIPC, LIPI, LMO7, LRIG2, LRMDA, LRP1B, LRRC3B, LRRIQ3, LRRN3, LRTM1, LUZP2, LVRN, LYPLA1, LYRM7, MACF1, MALRD1, MAMDC2, MAP4, MCCC1, MELK, MGMT, MICU1, MINPP1, MKRN2, MMADHC, MOGAT1, MRAP, MRPL13, MSH2, MSMO1, MSRA, MTX3, MUC3A, MYRIP, NADK2, NCOA7, NDST4, NDUFC1, NEK3, NFASC, NKAIN2, NOS1, NOVA1, NPR3, NR3C2, NSMAF, NTM, NXPE1, NXPH1, OCA2, OR2K2, OR2W1, OSBPL1A, OXER1, PACRG, PAK5, PARP14, PARP4, PAXBP1, PCCA, PCDH17, PCSK6, PELI2, PHACTR2, PHF14, PHF3, PIEZO2, PIK3R5, PLCZ1, PLEKHA1, PLEKHA5, PMFBP1, PNRC1, POLA1, POLQ, POLR2M, POLR3C, PPARA, PPFIA2, PPP1CB, PPWD1, PRKCA, PRKCI, PRKD1, PRKG1, PRRG3, PSD2, PTEN, PTPRD, PTPRM, PTPRO, PTTG2, PUDP, PUM3, PXDN, RAB11FIP2, RAB28, RALYL, RAP1GDS1, RAP2A, RARB, RASGRF2, RBM47, RBPJ, RCVRN, RFC3, RFX7, RGS3, RICTOR, RIMS2, RIN2, RNF43, ROBO1, ROBO2, RORA, RPL15, RSRC1, RTCB, RTTN, RUNX2, SAMD3, SANBR, SATB1, SBF2, SCAF4, SCHIP1, SCN9A, SEMA6D, SENP8, SGCD, SGCZ, SGK1, SH2B2, SH3GL3, SH3KBP1, SHISA9, SIPA1L3, SKIL, SLC10A6, SLC12A2, SLC15A4, SLC24A2, SLC25A6, SLC26A5, SLC35D1, SLC35F3, SLC4A4, SLC5A4, SLC6A3, SLC71A1, SLCO1A2, SMAD6, SMARCB1, SMC6, SMYD3, SNTB2, SNTG1, SP3, SPAG9, SPOCK3, SRSF7, SSX2IP, ST3GAL4, ST6GALNAC3, STARD4, STON2, STPG2, SULT1C2, SUMO4, SUPT3H, SV2C, SVOPL, SYNE2, SYTL2, TAFA1, TAOK1, TBC1D16, TBC1D22A, TBC1D5, TCF4, TDO2, TDRD3, TEAD1, TFCP2L1, TFG, THADA, THEMIS, THSD7B, TKTL1, TLL1, TLR2, TMEM117, TMEM168, TMEM252, TMEM260, TMEM87A, TNIP3, TNKS, TNR, TRAPPC8, TRIM32, TRMT10B, TRPC5OS, TRPM6, TTC29, TTLL4, TXLNB, U2SURP, UBE2E1, UPRT, USP32, USP51, VGLL2, VIP, VWC2L, WASHC3, WDFY2, WDPCP, WIPF3, WNT2, WWP2, XYLT1, YAP1, ZBBX, ZCCHC7, ZFAND3, ZNF195, ZNF200, ZNF43, ZNF492, ZNF687, ZNF845, ZNF93, ZPBP, ZSWIM2

Column: 13072_2020_368_MOESM3_ESM.xlsx-Intragenic_24hrs-Gene_name
Genes (448): ABCD2, ABHD2, ACBD3, ACIN1, ACSM6, ACVR1C, ADAMTS12, ADAMTS20, ADAMTS9, ADAMTSL3, ADGRB3, ADGRF4, ADIG, ADK, AFG1L, AGBL3, AGBL4, AHSG, AKAP6, AKT3, ALPK1, ANGPTL1, ANGPTL5, ANKFN1, ANKRD60, ANKS3, AP4E1, AP5Z1, APBB1, ARHGAP15, ARHGAP18, ARHGEF26, ARHGEF28, ARHGEF33, ARSB, ASCC3, ASPHD2, ASXL2, ATAD1, ATF7IP, ATG3, ATOH1, ATP8A1, BASP1, BET1, BLZF1, BMP5, BMP6, BMPR1B, BNIP2, BRF1, BTBD10, BTBD9, C16orf46, C2CD4C, C2CD5, C5orf63, C8A, CABCOCO1, CACNA2D1, CADM2, CAMTA1, CCDC178, CCDC192, CCDC69, CCDC88A, CCER1, CCNT2, CCPG1, CCS, CD163L1, CDADC1, CDC40, CDH11, CDH18, CDK1, CDK5RAP1, CDKL5, CEACAM8, CECR2, CENPE, CENPI, CEP120, CEP44, CEP63, CFHR5, CHODL, CKMT2, CLDN10, CLNS1A, CNTN5, COA6, COL25A1, CPB2, CSMD3, CSTA, CTSK, CTTNBP2, CUL9, CWF19L2, CYP26B1, DAP, DCLK3, DCT, DCUN1D5, DENND1A, DIPK2B, DMD, DNAH14, DOCK9, DPP10, DPY19L2, DYNLRB2, DYNLT1, EBF2, ECPAS, EDIL3, EDN2, EFNB2, EGFR, EIF4E1B, ELAVL4, ELOVL4, EPB41, EPHA5, EPHA8, EPHB1, EPS15, ERG, ERVW-1, ETNK1, EXPH5, FAF1, FAM177A1, FAM76B, FBN2, FCHO2, FCRLB, FECH, FERMT2, FEZF2, FGF14, FHIP1A, FHOD3, FLRT2, FLT1, FMNL3, FREM2, FRMD6, FUT8, GABRA1, GALNT14, GCA, GCNT1, GDNF, GFI1, GIMAP5, GKAP1, GLB1L3, GLRA3, GNRH2, GOLGA1, GOLGA3, GOLGA4, GPR52, GRB2, GRIA2, GRIA3, GRID2, GRM3, HAPLN1, HAUS6, HDAC2, HDAC9, HEPH, HHLA1, HIKESHI, HK1, HMGA2, HNF4G, HNRNPDL, HNRNPUL1, HS3ST1, HSD11B1, IKZF2, IL1RAPL2, IL20RB, IL31RA, INPP1, IPO5, IQSEC1, ITGA11, ITGA9, ITGBL1, ITK, JAK2, KCNIP4, KCNMB2, KCTD3, KCTD4, KIAA0040, KIAA0825, KIF16B, KLRC2, KNL1, KRABD5, KREMEN1, LAMA2, LAMP2, LDB2, LEKR1, LGR5, LIPC, LIPI, LMO7, LRIG2, LRMDA, LRP1B, LRRC3B, LRRIQ3, LRRN3, LRTM1, LUZP2, LVRN, LYPLA1, LYRM7, MACF1, MALRD1, MAMDC2, MAP4, MCCC1, MELK, MGMT, MICU1, MINPP1, MKRN2, MMADHC, MOGAT1, MRAP, MRPL13, MSH2, MSMO1, MSRA, MTX3, MUC3A, MYRIP, NADK2, NCOA7, NDST4, NDUFC1, NEK3, NFASC, NKAIN2, NOS1, NOVA1, NPR3, NR3C2, NSMAF, NTM, NXPE1, NXPH1, OCA2, OR2K2, OR2W1, OSBPL1A, OXER1, PACRG, PAK5, PARP14, PARP4, PAXBP1, PCCA, PCDH17, PCSK6, PELI2, PHACTR2, PHF14, PHF3, PIEZO2, PIK3R5, PLCZ1, PLEKHA1, PLEKHA5, PMFBP1, PNRC1, POLA1, POLQ, POLR2M, POLR3C, PPARA, PPFIA2, PPP1CB, PPWD1, PRKCA, PRKCI, PRKD1, PRKG1, PRRG3, PSD2, PTEN, PTPRD, PTPRM, PTPRO, PTTG2, PUDP, PUM3, PXDN, RAB11FIP2, RAB28, RALYL, RAP1GDS1, RAP2A, RARB, RASGRF2, RBM47, RBPJ, RCVRN, RFC3, RFX7, RGS3, RICTOR, RIMS2, RIN2, RNF43, ROBO1, ROBO2, RORA, RPL15, RSRC1, RTCB, RTTN, RUNX2, SAMD3, SANBR, SATB1, SBF2, SCAF4, SCHIP1, SCN9A, SEMA6D, SENP8, SGCD, SGCZ, SGK1, SH2B2, SH3GL3, SH3KBP1, SHISA9, SIPA1L3, SKIL, SLC10A6, SLC12A2, SLC15A4, SLC24A2, SLC25A6, SLC26A5, SLC35D1, SLC35F3, SLC4A4, SLC5A4, SLC6A3, SLC71A1, SLCO1A2, SMAD6, SMARCB1, SMC6, SMYD3, SNTB2, SNTG1, SP3, SPAG9, SPOCK3, SRSF7, SSX2IP, ST3GAL4, ST6GALNAC3, STARD4, STON2, STPG2, SULT1C2, SUMO4, SUPT3H, SV2C, SVOPL, SYNE2, SYTL2, TAFA1, TAOK1, TAS2R14, TBC1D16, TBC1D22A, TBC1D5, TCF4, TDO2, TDRD3, TEAD1, TFCP2L1, TFG, THADA, THEMIS, THSD7B, TKTL1, TLL1, TLR2, TMEM117, TMEM168, TMEM252, TMEM260, TMEM87A, TNIP3, TNKS, TNR, TRAPPC8, TRIM32, TRMT10B, TRPC5OS, TRPM6, TTC29, TTLL4, TXLNB, U2SURP, UBE2E1, UPRT, USP32, USP51, VGLL2, VIP, VWC2L, WASHC3, WDFY2, WDPCP, WIPF3, WNT2, WWP2, XYLT1, YAP1, ZBBX, ZCCHC7, ZFAND3, ZNF195, ZNF200, ZNF43, ZNF492, ZNF687, ZNF845, ZNF93, ZPBP, ZSWIM2

Column: 13072_2020_368_MOESM3_ESM.xlsx-Intragenic_48hrs-Nearest_Ensembl
Genes (879): AAK1, AASDHPPT, ABAT, ABCA12, ABCD2, ABHD15, ABHD2, ABHD6, ACBD3, ACER1, ACER2, ACIN1, ACO1, ACSM6, ACSS3, ACTA1, ACVR1, ACVR1C, ADAM32, ADAMTS12, ADAMTS20, ADAMTS9, ADAMTSL3, ADGRB3, ADGRF4, ADGRG4, ADGRL2, ADGRL3, ADIG, ADK, ADORA2B, ADSL, AFG1L, AGBL3, AGBL4, AGTPBP1, AGTR1, AHSG, AIFM1, AK7, AKAP6, AKT3, ALCAM, ALG13, ALPK1, AMY2A, ANGPT1, ANGPTL1, ANGPTL5, ANKFN1, ANKIB1, ANKRD36C, ANKRD60, ANKS1B, ANKS3, ANO2, ANP32E, ANXA4, AP4E1, APBB1, APBB2, APEH, APOA1, ARHGAP15, ARHGAP18, ARHGEF10, ARHGEF26, ARHGEF28, ARHGEF33, ARLN, ARMC2, ARSB, ASCC3, ASPHD2, ASXL2, ASZ1, ATAD1, ATAD2B, ATF1, ATF7IP, ATF7IP2, ATG12, ATG3, ATOH1, ATP8A1, ATP8B4, BACH1, BAIAP2L1, BASP1, BCAP29, BCL2L13, BCL9, BET1, BICDL1, BLK, BLZF1, BMP5, BMP6, BMPR1B, BMX, BNIP2, BRF1, BTBD10, BTBD9, C1orf146, C1orf185, C1orf21, C2CD5, C5orf63, C6, C7orf33, C8A, C8B, C8orf88, CA8, CABCOCO1, CACNA2D1, CADM2, CALN1, CAMTA1, CAND2, CBR4, CCBE1, CCDC171, CCDC178, CCDC192, CCDC69, CCDC88A, CCER1, CCNT2, CCPG1, CCS, CD163L1, CD302, CD44, CD99L2, CDADC1, CDC40, CDC42SE2, CDCA7L, CDH11, CDH12, CDH17, CDH18, CDH20, CDH26, CDH4, CDK1, CDK14, CDK5RAP1, CDKL5, CEACAM8, CEBPD, CECR2, CENPE, CENPI, CEP120, CEP162, CEP164, CEP44, CEP63, CERT1, CFAP161, CFAP69, CFHR5, CHDH, CHEK1, CHM, CHODL, CIDEC, CISD1, CKMT2, CLDN10, CLDN18, CLNS1A, CLXN, CMYA5, CNBD1, CNKSR3, CNN3, CNST, CNTLN, CNTN5, COA6, COL19A1, COL25A1, COL4A6, CPA6, CPB2, CPN1, CPNE8, CPQ, CREB5, CRYGD, CSMD1, CSMD3, CSNK1E, CSTA, CSTF2T, CTCF, CTNND2, CTTNBP2, CUL9, CUX1, CWF19L2, CXCL13, CXXC4, CYP26B1, DACH2, DAP, DBNDD1, DCAF13, DCC, DCLK3, DCT, DCUN1D5, DDX21, DDX53, DENND1A, DEPDC1B, DESI2, DGKB, DHFR2, DIPK2B, DLG2, DMD, DNAAF9, DNAH12, DNAH14, DNAH7, DNAJB5, DOCK9, DPP10, DPY19L2, DRD1, DSEL, DST, DYNC2H1, DYNLRB2, DYNLT1, DYNLT2B, EBF1, EBF2, EBNA1BP2, ECPAS, EDIL3, EDN2, EEPD1, EFCAB11, EFCAB6, EFNB2, EGFR, EIF1B, EIF4E1B, EIF4G3, ELAVL4, ELOVL4, ENTHD1, EOGT, EPB41, EPG5, EPHA5, EPHA8, EPHB1, EPS15, ERBB4, ERC1, EREG, ERG, ERLIN1, ERMP1, ERVW-1, ETNK1, EXO1, EXOC6B, EXOG, EXPH5, EYA1, F2RL3, FAF1, FAM177A1, FAM76B, FANCL, FAT4, FBXO9, FBXW8, FCHO2, FCRLB, FECH, FERMT2, FERRY3, FEZF2, FGF1, FGF14, FHIP1A, FHOD3, FKBP15, FLT1, FMNL3, FOXN3, FOXP1, FREM2, FRMD6, FSBP, FUT8, GAB3, GABRA1, GALNT14, GALNT17, GBA1, GBE1, GCA, GCNT1, GDNF, GFI1, GIMAP5, GKAP1, GLB1L3, GLRA1, GLRA3, GLYATL1, GNAS, GNE, GNRH2, GOLGA1, GOLGA3, GOLGA4, GPD2, GPR141, GPR22, GPR52, GRAMD1C, GRB2, GRHL2, GRIA2, GRIA3, GRID2, GRM3, GSR, GTF2A1L, GTF3C3, GUCY1B1, H2AC7, HAO2, HAPLN1, HAUS6, HCN4, HDAC2, HDAC9, HELB, HEPH, HHLA1, HIKESHI, HMBOX1, HMCN1, HMGA2, HNF1A, HNF4G, HNRNPDL, HNRNPUL1, HS3ST1, HS3ST5, HSD11B1, HSD17B2, HSD17B4, IFT56, IKZF2, IL1RAPL2, IL20RB, IL31RA, IL40, IL6ST, INKA2, INO80D, INPP1, INVS, IPO5, IQSEC1, IQUB, ISM1, ITGA11, ITGA9, ITGB1BP1, ITGBL1, ITK, JAK2, KAT14, KATNA1, KAZN, KCNIP4, KCNK13, KCNK2, KCNMB2, KCNMB4, KCTD3, KCTD4, KHDC1, KIAA0040, KIAA0319, KIAA0586, KIAA0825, KIAA1191, KIAA1217, KIF16B, KIF5B, KIF5C, KLRC2, KMT2E, KNL1, KRABD5, KREMEN1, LAMA2, LAMP2, LDB2, LEKR1, LGALS4, LGR5, LGR6, LHFPL3, LIMCH1, LIPC, LIPI, LMO7, LMTK2, LNX1, LPAR1, LRBA, LRCH1, LRIG2, LRMDA, LRP1B, LRRC3B, LRRC7, LRRC70, LRRIQ3, LRRN3, LRRTM3, LRRTM4, LRTM1, LRTM2, LUZP2, LVRN, LY86, LYPLA1, LYRM7, MAB21L2, MACF1, MAGEA11, MALRD1, MAMDC2, MAML2, MAP2K5, MAP3K4, MAP4, MAP7, MAPK1, MAPKAP1, MCC, MCCC1, MCTP1, MED12L, MED17, MED28, MELK, MFHAS1, MFSD2B, MGMT, MICU1, MINPP1, MKLN1, MKRN2, MLIP, MMADHC, MMS22L, MOGAT1, MPP4, MRAP, MRPL13, MS4A5, MSC, MSH2, MSMO1, MSRA, MSRB3, MTSS1, MTUS2, MTX3, MUSK, MYCBP2, MYO15B, MYRIP, NAA25, NADK2, NANS, NAP1L1, NARS2, NCBP3, NCOA7, NDEL1, NDST4, NDUFC1, NEK3, NEUROD1, NFASC, NFATC1, NFU1, NIPBL, NKAIN2, NLGN1, NMNAT1, NOAZFP, NOL10, NOP56, NOS1, NOVA1, NOX4, NPR3, NR3C1, NR3C2, NRG1, NRK, NSA2, NSMAF, NTM, NTN4, NTNG1, NTPCR, NXPE1, NXPH1, OCA2, OCIAD1, OGDH, OPRM1, OR2K2, OR2W1, OSBPL1A, OSGIN2, OVCH1, OXER1, PABPN1, PACRG, PAG1, PAGE3, PAK5, PAQR5, PARP14, PARP4, PAX6, PAXBP1, PBX4, PCCA, PCDH11Y, PCDH17, PCLO, PCSK5, PCSK6, PDCD5, PDE4D, PDSS2, PDZD8, PEG10, PELI2, PFDN1, PHACTR2, PHAF1, PHF14, PHF3, PHLDB3, PIEZO2, PIK3CG, PIK3R5, PITPNB, PKHD1, PKHD1L1, PKN2, PLAC1, PLAUR, PLCZ1, PLEKHA1, PLEKHA5, PLG, PMFBP1, PNKP, PNRC1, POLA1, POLQ, POLR2M, POLR3C, POTEF, POU4F1, PPARA, PPARG, PPFIA2, PPFIBP1, PPM1L, PPP1CB, PPP3R1, PPWD1, PRKACB, PRKCA, PRKCI, PRKD1, PRKG1, PRRG3, PRSS8, PSD2, PSMB10, PSME4, PTEN, PTGDS, PTN, PTPN14, PTPRD, PTPRM, PTPRO, PTTG2, PUDP, PUM3, PXDN, PXDNL, PYY, QSOX1, RAB11FIP2, RAB28, RABIF, RAD17, RALYL, RAP1GDS1, RAP2A, RARB, RASGRF2, RBBP7, RBM47, RBMS3, RBPJ, RCN3, RCVRN, RFC3, RFX3, RFX7, RGS3, RICTOR, RILP, RIMS2, RIN2, RIOK1, RMDN2, RNF43, ROBO1, ROBO2, RORA, RPH3A, RPL15, RSF1, RSRC1, RTCB, RTRAF, RTTN, RUNX1T1, RUNX2, SACM1L, SAMD3, SANBR, SATB1, SAXO1, SBF2, SCAF4, SCHIP1, SCML4, SCN1A, SCN9A, SEL1L2, SEMA3A, SEMA3C, SEMA3E, SEMA6D, SENP8, SERPINC1, SGCD, SGCZ, SGK1, SGTB, SH2B2, SH3GL3, SH3KBP1, SHISA2, SHISA9, SHKBP1, SHQ1, SIPA1L3, SKIL, SLC10A6, SLC11A2, SLC12A2, SLC15A4, SLC24A2, SLC25A52, SLC26A5, SLC35D1, SLC35F3, SLC4A10, SLC4A4, SLC5A4, SLC6A3, SLC71A1, SLC9A9, SLCO1A2, SLCO1B3, SLMAP, SMAD2, SMAD6, SMC6, SMG7, SMURF1, SMYD3, SNCAIP, SNRPN, SNTB2, SNTG1, SNX12, SOCS7, SORBS1, SORT1, SP3, SPACA3, SPAG4, SPAG9, SPATA4, SPMIP2, SPOCK3, SPSB1, SPTB, SPTLC2, SRGAP1, SRSF7, SSB, SSX2IP, ST3GAL4, ST6GALNAC3, STARD4, STAT5B, STEAP1, STON2, STPG2, SUCLA2, SUCLG1, SUGCT, SULT1C2, SUMO4, SUPT3H, SV2B, SV2C, SVIL, SVOP, SVOPL, SWSAP1, SYNE1, SYNE2, SYTL2, SYTL3, TAF3, TAFA1, TAOK1, TARBP1, TAX1BP1, TBC1D16, TBC1D22A, TBC1D5, TBL1X, TBX5, TCF4, TDO2, TDRD3, TEAD1, TEK, TENM2, TEX14, TEX47, TFCP2L1, TFDP2, TFG, TFPI, THADA, THEMIS, THNSL2, THSD7B, TKTL1, TLL1, TLR2, TMEM117, TMEM132D, TMEM168, TMEM177, TMEM252, TMEM260, TMEM87A, TNIP3, TNKS, TNR, TPO, TRAPPC8, TRAPPC9, TRIM32, TRIM8, TRIO, TRIP12, TRIP13, TRMT10B, TRPC5OS, TRPM6, TRPM7, TRPS1, TTC29, TTLL4, TXLNB, U2SURP, UBE2E1, UBL3, UGGT2, ULK4, UPRT, USP25, USP28, USP32, USP51, UTP25, VAMP7, VCAN, VGLL2, VIP, VPS8, VWA3B, VWA8, VWC2L, WASHC3, WASHC4, WDFY2, WDFY3, WDPCP, WDR26, WDR27, WDR3, WIPF2, WIPF3, WNT16, WNT2, WWP2, WWTR1, XK, XXYLT1, XYLT1, YAP1, ZBBX, ZBED2, ZBTB25, ZBTB49, ZCCHC7, ZDHHC20, ZFAND3, ZNF195, ZNF200, ZNF331, ZNF43, ZNF492, ZNF516, ZNF563, ZNF575, ZNF677, ZNF687, ZNF730, ZNF735, ZNF746, ZNF790, ZNF845, ZNF860, ZNF90, ZNF93, ZNG1F, ZSWIM2
